Paper: PMC7889733
Gene lists read by software from the paper's tables and supplementary files (Rummagene). Names were converted to human gene symbols, whatever the organism studied; row order is not kept.

Column: 2433-3298-2-2-0174.nxml--Target_human_genes
Caption: manufacturer’s software from a Universal Probe Library (UPL; Roche, Basel, Switzerland) and are listed (**Table 1**)  Primer Sequences and Probe Number for Real-time PCRPOU5F1LIN28AHNF4AAFPALBCYP3A4ACTN2NKX2.5GAPDH
Genes (9): AFP, GAPDH, ALB, HNF4A, POU5F1, LIN28A, ACTN2, CYP3A4, NKX2-5
